Paper: PMC12533291
Source: Rummagene, which extracts columns of genes from supplementary tables. Genes are given as human symbols even where the study used another organism, and not in the table's order.

Column: ADVS-12-e06068-s001.pdf-1-Unnamed_0
Genes (22): RNF4 TRIM21 PRKN KCTD5 GID4 DCAF15 KLHDC2 DCAF1 SPSB1 VHL CRBN COP1 FBXW7 RNF43 SPOP ASB9 KEAP1 SKP2 TRIM28 CDC20 BTRC SOCS2

Column: ADVS-12-e06068-s001.pdf-3-E3_ligase
Genes (9): DCAF1 COP1 FBXW7 CRBN BTRC ASB9 CDC20 DCAF15 GID4
